Paper: PMC10152065
Gene lists read by software from the paper's tables and supplementary files (Rummagene). Names were converted to human gene symbols, whatever the organism studied; row order is not kept.

Column: DataSheet1.XLSX-DEGs-Unnamed_0
Caption: Click here for additional data file
Genes (248): ISG20, NPAS3, CRIP1, MEOX1, SESN3, PFKP, C1QA, RNASEH2C, MEIS2, MPPED2, GUCA2A, UQCR11, HSD17B13, FOXF1, ULBP1, VIPR2, GPIHBP1, SAMD5, MYOCD, TMEM200A, LY6D, AREG, GABRA1, SETBP1, ALAS2, LYVE1, SEC11C, GLI3, CTSS, HOXC5, PCYT2, FABP1, ANXA13, TUBA4A, ST3GAL4, AFF2, PDE1A, KLK13, ALPK1, GPC6, ANKRD37, NLRP6, CD52, FXYD5, TLR5, SDF2L1, HAO2, CHAC1, PPP1R1B, CDC42EP2, ARL14, CRELD1, HMGA2, TST, RAB36, CLXN, CYP2W1, IGFBP6, CDK2AP2, SCT, DGAT2, TMEM236, FABP4, NAGS, IQGAP2, COL5A3, PPP1R3D, HMGA1, HAGH, SLC7A2, BPGM, MAL, TMEM40, PCDH18, NIN, LYPD8, ENPEP, IL17RC, AQP3, HACD1, EFCAB7, SPTSSB, PPP1R9A, AQP1, RAVER2, MS4A18, BNC1, ASXL3, ULK4, DMBT1, CMBL, ADRB3, MDK, ENTPD2, PGM2, ALOX5AP, ST8SIA3, ACVR2B, CTTNBP2, IGFBP7, ALDH1B1, CIDEB, ADH1A, CCL11, FAM169A, COXFA4L2, IER3, SCAI, MTTP, BPNT1, TINAGL1, CBS, UAP1L1, MACROD1, MFAP5, NTM, GRIN3A, OPRK1, AIM2, CDKN1A, RWDD3, MALL, STC2, HK1, PRSS1, SMOC2, ATF5, CD44, TIA1, ALDH1A2, ARRDC3, TMEM51, S100A16, PGAP1, ELN, NUPR1, APOC3, COL23A1, AADAC, ISL2, PRKG1, FOXP2, SPINK4, MAMDC4, NTN3, FBLIM1, ITLN1, NRARP, ADORA2A, TSPO, CLDN2, CLDN6, NEURL3, SNX22, SLC16A3, RILPL2, NRN1, RBM46, SHH, TPPP3, BDH2, PSMB8, GRB10, HMGCS2, DHRS7, MAFF, UGGT2, ALPL, SPON2, NKX6-3, SMAGP, CEBPA, SNAI2, ALDOC, SYN2, OTC, ADAMTSL5, STAG3, SLC29A1, TOMM6, THBS2, RDH10, SCG2, SFRP1, DES, EGFR, FST, SMARCA1, AMY2B, APOA4, ALDH1A1, PRICKLE2, FREM2, ESRRA, IGF2BP3, TM4SF1, TMOD4, TANGO2, WSB1, DCAF1, ZKSCAN1, GALE, PYCARD, SCNM1, TYROBP, LRRC47, FKBP11, NETO2, C1QC, GNG10, EPS8, POLR2I, CCL25, TMEM54, PYGO1, SNCA, CPM, TOB1, C1QB, LRRC7, PLEKHH2, FGFBP1, CHRDL1, TIFA, SYT14, NDRG2, PLA2G4A, GDNF, JUNB, B3GNT5, PSMB10, TFF3, GCHFR, NEDD4, MCRIP2, H2AJ, CEBPB, CD82, PGLYRP1, KCND3, TOX3, FFAR4, GNAS, CD68, DEFA3, SNTG2, CTSH, MACROH2A2
